Paper: PMC11558115 (part 3 of 5)
Gene lists read by software from the paper's tables and supplementary files (Rummagene). Names were converted to human gene symbols, whatever the organism studied; row order is not kept.

Column: ADVS-11-2407221-s009.xlsx-EC_subclusters-Unnamed_6
Genes (1921): SLC20A1 TMEM50B MAFG GRN LY6E NUCB1 GNA14 MSI2 JMJD1C FCGR2B STX16 VWF PPP1R15A TMBIM1 AFAP1 YPEL2 IER3 NENF CHD9 BAZ2A KLHL42 DNASE1L1 EHBP1L1 PAPSS2 TNKS2 TMTC2 ZFP36 ASH1L KIAA1217 SPECC1L TM2D1 PDS5B BDP1 ZCCHC7 COBLL1 CD109 ASXL2 HELZ DDX60 AGPAT4 SCPEP1 TMEM43 FBH1 ZNFX1 SPRED1 RTN3 LPCAT2 TMED9 TGM2 PPP6R2 KDSR TBC1D15 HTT FERMT2 UVRAG HTRA1 DIPK1B RC3H2 APPBP2 LGALS3 ITGB5 CCNL1 ANO2 HECA MEIS1 LRP10 TRA2A EML1 CD9 HECTD4 EMC7 ESF1 CPEB4 CADPS2 MACF1 MARCHF5 ZDHHC21 RAD51B SGCB HSPG2 PRSS23 XPR1 DEGS1 TMEM123 ITPR1 ZNF644 EXT2 CALD1 PPP2CA RLIM CUX1 SRGAP1 AFF1 FAM120A LRCH3 IQGAP1 COL4A2 MARCHF7 GOLIM4 UGCG VPS13B CLPTM1 XIAP WIPF2 HYCC2 LAMP2 UBAP1 CDKAL1 ATRN EBF1 GIGYF2 LIMCH1 NR3C1 ADAMTS6 LEPROT LRPAP1 OSBP HIF1A GTF2I FBXL17 PDE1C CGNL1 GAS2L1 TMEM87B MARF1 CLDN11 ZBTB16 LIMA1 PRPF40A OSER1 SKI CMTM6 ROCK2 ECE1 FOS ATF2 ADCY4 UBE2K PGS1 EHBP1 FUCA2 AFDN ANO6 SMAD9 NKTR RPL23A TMEM109 LONRF1 DOCK6 RSPRY1 RAP2A LRRC8C MVP ZSWIM6 UBE2H TMSB4X RC3H1 GOLM2 UBAP2 PBX1 IDO2 MYO9A IGFBP7 FARP2 MAP4K3 TMEM135 RNF216 GNAI1 PKP4 RPS3 VEZT ATP1A1 NUAK1 MSN SENP7 PREX2 CRIP1 KIF1B POLK DIP2A CDC14A PTBP3 RPL36 F11R WWC3 SORBS1 USP8 RPN2 ICE1 MT-CO1 MYCBP2 SELP SEMA3F NICOL1 SPPL3 RNF115 TENT2 FNDC3B MXD4 UBR1 RBM26 CNIH1 FNBP4 AFF3 RDX MAP3K8 STRN3 PAM MYO9B NPTN ANGPT1 RPL35 RPL26 ETNK1 RASA1 PPM1F CANX FGD4 TNFSF10 TFPI TMEM59 ABLIM3 CTSD KCTD12 SMC5 DIAPH1 GON4L PTK2 NCOR2 SKIL ANXA7 FBN1 ATF7IP JUNB TGFBR2 TMX3 TMCO1 WWC2 HIVEP2 MIDN RPL11 TPP1 MIB1 CAMSAP2 ATXN3 SCAMP3 THRAP3 UPP1 GATAD2A STX2 DYNLL1 CEP350 VCL MYO10 RNF145 TXNDC11 RPS20 EFNB2 KDM4C NFKB1 ANO10 MAML2 ATP2A2 MAGI3 AMOTL2 CEACAM1 RPSA RPL7A KAT6B PSPC1 ACSL4 RPS7 CNOT1 GALNT2 MACO1 DYM MYOF ARIH1 TERF2 SAFB MBTPS1 SNX1 GGNBP2 GPATCH2L SIGIRR MED13L MLLT10 ZNF451 SVIL LAPTM4A SH3KBP1 CCDC85C USP16 SLC35A1 CHD7 ARHGAP21 RPLP2 DEPP1 SPTBN1 ADGRA2 TLR4 RPS27 IFI6 VPS13D RPL37A PPP6R3 BCL7B STK17A FOXN2 YBX3 RPL31 FOXN3 SRSF11 PODXL M6PR RAI14 PTPRK NXN STX7 ADGRL2 CHN1 SLC2A3 KPNB1 SRPRA RBBP4 MGST2 AHNAK ELOVL5 MMP28 MPRIP UBE3C ELMO1 SDF2 SLFN5 PTMA MPDZ STXBP6 ARHGAP17 CALM1 FCHO2 WDR11 LRMDA SYNPO PRKAR2B PTPRE IDS HECTD1 YAF2 LACTB ATP2B1 SCYL2 MAP4K5 COG5 PTPA KDM5C CDK12 PPARG PPP3CA SPCS3 TMEM184B BAZ1B TXNDC5 SBF2 RAPH1 AFF4 ATP11C TAOK3 DGKH FN1 CYB5R3 KIAA2013 EXOC4 CCNT2 PLAGL1 LAMC1 SMARCA2 NACC2 NEK7 GBE1 GNB4 POU2F1 ADGRF5 CFL1 FRY MT-ND1 BSG ADGRG6 MT-ND5 RASA2 ERAP2 TAOK1 LIN28B RNASE1 NR4A1 ACSL3 DAAM1 WAC FCGRT PLEKHM2 CYTH1 USP9X UBE2G1 PACSIN2 RECK SEC24D NCOR1 MAFF RBMS2 BCAM PPP4R1 PI4KA OGA QSOX1 CHID1 WDR37 DOCK1 FAM3C CLOCK PLPP1 RPS24 CSNK1G3 TSC22D2 BMX TNFRSF14 CDC50A CLDN5 TIMP2 PPIB CST3 PTPRG TMX2 SHANK3 PLSCR4 THSD4 GPATCH8 GBP2 LNX1 SH3BP4 SENP6 GAB1 ATAD2B REL IFI16 RAB6A HEG1 FBXL20 CD81 LGMN WAPL ARL15 MT-ATP6 CTSO SLC7A6 TCF4 KLHL5 STAB1 ROBO4 ACTN1 CDK19 NFKBIB CTSZ MBNL2 ARHGAP18 RPN1 IGFBP3 ATRX RPLP1 XRN2 ARID4A PCSK7 CD2AP FKBP1A ZBTB10 CPQ DOCK4 PHF14 INSR ADAM15 ITGB1 YJU2B MYH9 PTPN14 PUM2 RSU1 TBX3 FZD4 ANKRD17 RPS2 TRIM38 SLC2A1 VPS13C HIF3A SERINC5 TLN1 MYDGF KAT6A FBXL7 FOSB CTDSPL2 RBMS3 MESD SETX ELAPOR2 ARID5B USP22 HES1 SLTM FLI1 ZFAND3 TBC1D4 ADAMTS1 OAT PLCB1 ITGA5 BOD1L1 ATXN2L STXBP5 RIN2 PIEZO1 SNX18 TRIO RAPGEF1 ANKRD28 RPL30 RPS23 TGFBR3 NFIB FSTL1 IPO5 SRP14 PSMD1 DNAJB11 PHF10 KL PLOD2 CLEC1A SRGN SSH2 CALM2 NBAS PCGF5 RNF13 AGO2 GSE1 SOS2 ANKIB1 YLPM1 PXK MED13 FAM120B RAB18 CTSC ZNF521 HERC4 PDIA4 TAF15 USP48 CD46 TMEM165 PSMB9 FOCAD ERLEC1 AKT3 EXOC6B SERINC3 NR1D2 NFE2L1 RPL5 PECAM1 GPR107 RALGAPA2 DAZAP2 DCP1A LIPA IGF1 SMAD5 MYL12B TBC1D9 ITGA1 BTG1 HIPK2 PRKCE HYAL2 ST3GAL5 NOP58 RPL23 INO80D ARL1 NDNF NOSTRIN FAM13A HSPB1 CD63 DCAF6 MCFD2 RPL18 ZBTB38 FGFR1OP2 FGF2 PCF11 SSH1 RPL21 LIFR FNIP2 PLEKHG1 DNAJB14 EXOC6 B4GALT1 CHD2 RFX3 BHLHE40 NCOA3 LAMA4 EEF1G EVI5 ATP13A3 GADD45A IRF1 PTPN12 TNRC6B PAFAH1B1 CTSA DYNC2I1 DYSF ADAM9 LDB2 SAMD9L LMNA FYN NCSTN RPS6KA3 SPAG9 UBE2B EMP1 HCFC1 P2RY1 WARS1 CEP170 ADIPOR2 DENND5B HMCN1 MMRN1 PARVA ATXN2 PDE3A RPL13A CTNNA1 CD58 PML GJA1 HGSNAT KDR ADD1 BRAF ZBTB7A A4GALT PPP1R9A SH3BGRL2 NLK ATXN1 ADRB1 VCP PPP2R5A HACE1 RGS12 PHKB FURIN RPL9 HLA-A DENND4C MAPK6 KDM2A CLIP1 ADNP RAB32 CREBBP UBE2J1 EPC2 NFIA TXNDC15 CXCL2 ATL3 AOPEP PCNX1 ZFP36L2 PIAS1 SOCS2 UBR2 ASAP1 PIK3R3 MT-ATP8 CCDC88A MAP4 SLC44A1 TMEM248 RNF220 ARID1A RAPGEF4 GET1 LIMK2 RNF213 PDLIM1 CTTNBP2NL JUN ADAM17 PDZD2 DLL4 ARHGAP5 CCN2 IGFBP4 PRXL2C TNPO1 ZNF423 PDZD8 SYNJ2 AQR GDI1 RABAC1 ZNF532 SRSF4 RHOQ RAB3GAP1 DRAM1 ERBIN TBC1D23 MRTFB ARF4 HSPA5 PPP4R2 NSD1 SLAIN2 ZMYM5 ZNF148 RPS12 TINAGL1 LAMA2 ARHGAP31 PLLP PALLD RPS11 CBLB TTC28 SLC38A2 RELL1 RB1CC1 AHR CDYL SERF2 NR2F2 KMT2E LEPROTL1 GINM1 RABEP1 PPM1A FBLN2 IL13RA1 RO60 MT-ND2 VIM GPBP1L1 TNRC6A USP3 SAMD9 GNS ATP6AP2 RPL32 BACH1 PPP2R5E PNN ZNF331 CITED4 MATN2 PSMD12 WWP1 SETD5 ETS1 RBM33 ANXA4 CLIC4 TOM1L2 SOBP SYNE2 SLCO2A1 PDE10A TRIM44 SELENON CHSY1 ITGA6 UHMK1 RNF19A MLEC CCN1 SLC39A7 REEP3 BAZ1A PSMB10 TM9SF1 PPIA LRBA TNIP1 VASH1 CHST11 SLC71A1 FBXW2 KITLG GNGT1 C6orf89 CMIP LCORL NEDD9 TMBIM6 ZNF207 TASOR2 REEP5 TGFBR1 PKM TM9SF2 STT3B TGOLN2 MSRB3 CHORDC1 PDLIM7 RPL12 AGPAT3 FOXO3 PIGT SH3RF3 H2AJ CEP68 NCK1 TERF2IP RGS6 ZDHHC17 SENP5 EMC3 PIK3C2B SERINC1 PICALM SERPINE2 DNAJC3 C1orf21 PLCG2 MAPRE2 MAGI1 RND3 CPD SIPA1L1 NFE2L2 ENG EFNB1 AKAP9 CNPY2 BTBD9 RBPMS EFR3A SPG7 RAPGEF2 TAP2 CALCRL CD151 APLNR HLA-E LHFPL6 ACO2 FER RIF1 ATP6AP1 SSBP2 NCOA1 USP25 PIK3C2A CALU PAK2 PRXL2A PRDX4 CDC42BPB USP33 SMAD2 DERL1 STX3 MID1 RPS14 LRRC8A SELENOS SPCS1 ITPR2 MAST4 NFATC2 LNPEP CPNE8 IGF1R CHP1 KLF7 NFIC NFAT5 SEC63 MGP PHIP GRB14 STAT3 EFHD2 UBP1 SCARB2 SHB SLC30A7 NF1 FAM171A1 RABGAP1 RERE IPO7 ARHGEF7 BABAM2 RPL41 HSD17B2 ABL2 JCAD STAG1 ZYX KPNA1 GLCE NOTCH4 PLVAP TNPO3 NPC2 AGPAT5 CCSER2 B3GNT2 STIM2 TES TIMM17A RBPJ SPIRE1 NIPBL CCDC25 MAN1A1 NRP1 TNFAIP3 APMAP PHLDB2 HSPA1B TMEM50A TET2 TBL1XR1 RPL22L1 MIDEAS RBBP6 CHIC2 SWAP70 HSPH1 CERT1 BCL2L1 SETBP1 UBE2Q2 PLPP3 SNRK FGFR1 SQSTM1 OGT VMP1 PKD2 ZNF609 TM9SF3 FRYL PRKAA1 PKN2 PRNP BIRC6 DDIT3 OSBPL9 STAT2 DYNC1H1 XAF1 SNX14 CTNND1 STK4 NET1 ATF3 SLC71A2 TRIM56 FTO SCAMP2 EEF1A1 ZNF638 IL1R1 PALM2AKAP2 ANKHD1 CUL5 RUFY3 NAV1 CALCOCO1 DYRK1A MGAT1 MT-CO2 RPS9 C11orf96 MAML3 PARD3B MXRA7 P4HA1 ZNRF1 ZNF292 ETV6 TRPM7 RREB1 SEC14L1 SH3D19 ST6GALNAC3 ANKRD10 GLG1 CPSF6 PIK3R1 CD34 PHF21A HIBCH NCKAP1 ARID4B RPL7 RPL18A SAR1B PLXNA2 CALR CACHD1 ATP6V0E1 TMED10 RFX7 MAX PHACTR2 CEP85L ZBTB20 STAT1 SPTLC1 FCHSD2 TACC1 TBC1D5 UACA CAVIN2 RNF38 TMED2 SMAD3 RSF1 SPPL2A PHF20 TBPL1 ADGRL4 FAU DPP7 FAM241A SON ITFG1 CCNK ZC3HAV1 SF3B3 C1GALT1C1 TEK PIP4K2A NUP153 MECOM NUP54 COP1 ARMC8 TNFRSF10B TASOR DNM2 AMFR LAMB2 SEPTIN11 DIAPH2 SOS1 FOXO1 FAM193A SGMS1 RRBP1 MOSMO ABCG1 TJP1 BTAF1 BAX SNX9 DYNLT5 CCND3 SPIDR ZFPM2 TFPI2 RPS27A CCDC50 KLF4 SND1 THBD UBR4 ATP2B4 CAMK2D RSRP1 PRKCH CCDC69 ASCC3 RPS3A SRGAP2 TRIP11 DEK SDF4 TNS2 RPS28 KSR1 RPGR SDCCAG8 HACD3 TMX4 AP3B1 KLC1 TSPAN2 OSTM1 ICA1 N4BP2L2 CLPTM1L RLF FXYD5 SREK1 KDM6A A2M TSPAN3 PHF3 PLA1A NFATC3 MDM4 HERC2 TSPAN18 PPP1R12A PDLIM5 NUCB2 FLNA SMIM14 UBA6 CLASP1 CLASP2 TIPARP MLLT3 CD93 IL6ST MBNL1 PTGDS NEDD4 ALDH2 ANTXR2 MANSC1 ENPP2 PLS3 CHD6 AGFG1 ELF1 INPP5D TMEM131 SMURF1 DIP2B RNF138 PNISR PPHLN1 STRN LGALS9 CRY1 ARHGEF26 MYCT1 IRAK3 TUSC3 LMAN2 KMT2C TGFB1 DPM3 NCOA2 AMOTL1 MEF2D RBFOX2 CELF1 EIF3A ERP44 TMF1 GUCY1A1 UBXN4 MAN1A2 SIL1 RABGAP1L ZDHHC20 ERC1 CUL3 RASGRF2 SETD3 TUT4 ZNF654 ITPRID2 SIRT1 BMP6 OPA1 MRTFA TANK KLF6 MBD5 KBTBD2 DDB1 KDM7A CHCHD3 F2R SUGT1 ST3GAL2 RPS6KA2 DAPK3 DNAJB4 FKBP9 USP34 RESF1 GAB2 KDM5B DESI2 SFSWAP MYO1C YME1L1 RPS15A DISC1 ATL2 MPZL1 ZMYM4 TSPAN7 RASAL2 EPS15 B4GALT5 DENND1A YIPF5 RPS17 MEOX2 CTSB FOXK1 STK3 PPFIBP1 TNFRSF10D TPM1 RPL24 USP32 EPB41L2 YBX1 DDAH1 ARL5B KANSL1 CDC5L RCC2 PHACTR4 TM7SF3 FGD5 CDH5 SYNE1 DAG1 SPTLC2 ABR USP12 ELL2 PLCB4 KPNA3 DDX17 DOCK9 SELENOM CD320 IFI44L PROS1 UBE3A CASK WLS BRD10 ATP6V1D PIK3CA ATE1 SMG1 ISY1 CFI SEC24B MGAT5 NHLRC2 MCAM GJA5 GAA FAM107A TRAM2 KANK3 VTI1A EXT1 CLSTN1 SCARF1 CD99 PELI1 MEF2C MBD2 GLUD1 LAMB1 OCIAD2 RTN4 BMPR2 LMBR1L NRIP1 NTN4 TMEM106B TAPBP RICTOR ATP8A1 RPL14 SULF1 CDK13 IPO9 SEL1L FZD6 LSR PRCP SNX29 STOM RNF130 DLG1 LRRFIP1 PTPRA USP53 DDHD1 LMBRD1 RALGAPA1 TCEAL3 SASH1 ASPH RPL3 PRRC2C SPTY2D1 ACVRL1 PTPN11 PLEC LARP4B RNF19B PTBP2 TSPAN9 GFOD1 RIPK2 CMTM8 HMBOX1 GSK3B POFUT4 MON2 TXNRD1 UBR5 ADAM10 PSD3 IFITM1 COPA KIF2A RBM5 TIE1 LDLRAD4 TRAK1 DDX60L SNTB2 CNKSR3 IGF2 TRIB2 MTMR2 ARB2A TAF13 LEPR ANKLE2 SMURF2 PRPF8 TLK1 TNKS SLC39A1 TMSB10 TP53BP2 SIRT2 APPL1 SESTD1 GALNT1 EFCAB14 SUSD6 MED15 RPL17 PNPLA2 PGRMC1 TTC3 RPLP0 SLMAP ARID1B SFT2D2 DLC1 FBXO34 RABGEF1 STAG2 FAM91A1 MMRN2 ZCCHC2 PPP3R1 ARFGEF1 PLXND1 FRMD4A TSPAN14 DYNLT3 USP47 NCOA7 RBMS1 RFTN1 BCLAF1 HIP1 RPL28 MANF SMC4 EOGT BEND7 ZBTB46 ELN NLRP1 MCTP1 GOLGB1 TMEM179B TTYH3 BICD1 JAM2 RPL6 CPT1A LUC7L3 RAPGEF5 CCNH THSD7A ACER3 EVA1C SYT11 COPS2 NT5C2 TNRC18 DERL2 BACE2 ACTN4 PVR MAP3K2 TCF7L1 MT-CO3 IP6K1 TSPAN12 HLA-DRA UPF3A MT-CYB AP3S1 SETD2 SMCHD1 PPM1L DCAF5 NOTCH1 DPY19L1 DUSP5 ATP2C1 HLA-C THOC2 SURF4 YIPF6 CCNY TSPAN4 DHX15 TIMP1 SHROOM2 LAMP1 DST CNOT2 CERK KDM3B CCDC47 PTPRB PROCR G0S2 ACTG1 CSGALNACT1 CCDC85A PIP5K1C NDUFC2 SCAMP1 BCR ECSCR PANK3 RPL29 CYLD UBA52 GRB10 PPM1D LTAP1 TPR EEA1 HERPUD1 SAMD4A DACH1 AP2B1 PDIA6 MDFIC CNOT6L PTTG1IP CLTC ICAM2 SHC1 HDAC8 DAD1 FILIP1L PDS5A S100A8 PDIA3 HIPK1 BTF3 SLC25A36 TRAM1 NDFIP1 ORAI1 IER3IP1 LPP CDC73 CLEC14A CNST LRCH1 ARHGAP28 ITPKB ABCC1 NUMB SMARCA5 PSME4 FOXP1 ENTPD1 ADAR THBS1 ANKRD11 NEU1 MALL KALRN FGL2 RIC1 QKI TUG1 H3-3A DENND4A RPL27A TMTC1 FAM133B KIF13B ZEB1 TRIM33 ATP6V1A JAG1 TMCC1 ARHGAP26 SNRNP200 TBK1 CLCN3 ZMYM2 FBLIM1 TEAD1 RPS16 ARL4A RPS18 USO1 WDFY1 CD55 TMED4 MAGT1 RCN1 RPS13 RPL35A ACBD6 ARL6IP1 STX12 APC LTBP1 STARD13 GULP1 SERPINH1 ARHGAP23 RB1 PAN3 SPATA13 AGO3 TRPC4AP LRP5 LENG8 LRRFIP2 MARK3 OSBPL10 VEGFC GAS6 MTHFD1L ZFX EPAS1 MAT2B UTRN BLTP1 KDM3A EIF5B ATP9B SCARB1 TM2D2 GBF1 FAM184A CRIM1 DNAJC1 MTDH ARID2 MTREX EMP3 HUWE1 FLNB EP300 ATP6V1H PPIC RHOJ WWTR1 WDR70 FNBP1 TTC17 KPNA4 CD44 ERG KLHL24 CRYBG3 CCAR1 LPGAT1 KIF13A FAM13B ZNF800 ASAP2 RPL13 SRPK2 ATF6 ANKRD12 CTSL FMR1 MERTK RPS8 CKAP4 ANKS1A RECQL SYNCRIP SSR1 GNG11 KHDRBS1 AGAP1 RAPGEF6 RPS25 CD164 APBB2 EML4 CLINT1 TLL1 ABLIM1 HLA-B AP2A2 TPT1 HLA-DPA1 CDK17 PCM1 FAF1 TNS1 GOLM1 GMDS UBR3 MECP2 KIAA0319L SCAF11 HLA-F PLD1 TMEM245 FTH1 ATP6V0D1 MGAT4A AUP1 ABCE1 PPP1R13B CHMP1B OCIAD1 CDC42BPA TLK2 KDM5A RPL37 CISD2 ARHGAP12 RCN2 ZEB2 SPARC SEC23A KMT2A UBE2E1 RPL27 DNAJB1 SCAF8 ROCK1 FAM114A1 RBM25 MYH10 SMYD3 FMNL3 RPS6 S100A9 SLC39A10 PRKCSH COL15A1 ZFC3H1 RYK PRKD3 DDRGK1 DHX9 WNK1 DICER1 AUTS2 ARL6IP5 OPTN NFKBIZ SPARCL1 RPS5 BEX3 TSHZ1 CHD4 CCPG1 ELK3 UBL3 OAZ1 BRWD1 RIMKLB CSNK1G1 BPNT2 SMG7 SLC35F5 CD47 RYBP ESYT2 PCSK5 NAA50 ODR4 RBM10 WDR1 SUN1 STK38L FAM177A1 RPS19 FLT1 EPB41L4A PFN1 DAP3 PON2 MVB12B EDEM3 KLF9 ABL1 SOX7 TMEM181 DDX24 TCAF1 CEMIP2 ASXL1 MT-ND4 AP1G1 EIF4G3 RACK1 CREBRF KHDC4 PDE8A MYO6 AEBP2 SPTAN1 PPFIA1 ATP1B3 NOD1 RPL34 KIDINS220 ITCH NPDC1 PEAK1 RPL10A RPL39 PDK4 CNOT12 GOLPH3 SUMO2 ERO1A TRIP12 ARGLU1 SKIC3 RBM6 WDFY3 SP100 RPL8 CD59 GNAQ DHRS3 CFL2 ATP8B1 GTF2B SPEN FNIP1 TM6SF1 SERPINE1 TIMP3 TMEM87A PHC3 KTN1 CDK6 IFNGR1 ABCA1 JARID2 TANC1 PI4KB CYTH3 LYST MSRA BCAP31 TCF7L2 B2M FBXW11 RPL10 DNM1L SOCS3 MYL6 ZSWIM8 HSP90B1 UAP1 APP TCERG1 FBXO11 GOLGA4 ITGAV ATOSA APLP2 APOL1 MEF2A RAB7A ARHGEF3 AAK1 MARCHF6 IL4R ITM2B BCAS3 POGZ ARMCX3 AKAP13 PRKDC REV3L FARP1 CARD8 SLC44A2 ITSN2 SMAD6 PINK1 AIG1 RORA RPS4X OS9 IWS1 CSNK2A1 GALNT18 IFNAR1 TCF12 TOB2 LMAN1 PABPN1 HIVEP1 ACAP2 BCAP29 MYO1E RNF144B NACA DIPK2B ERGIC1 ADAMTS9 XRN1 HAPSTR1 BAG6 JAM3 GLS PSAP PITPNC1 BBX SS18 DPP4 SMARCC1 MRI1 FBXL5 SH3PXD2A ITPRIP PREX1 IMMP2L PRRC2B GRK5 CORO1C USP10 COL18A1 PBRM1 ARHGEF12 RPL15 ATP11A PTPRM MCC ARF6 CD53 KPNA6 TANC2 PSEN1 RPS15 SEC62 PHACTR1 FNDC3A SORBS2 COL4A1 PLEKHB2 LRP6 BPTF BTBD7 NPEPPS OSBPL8 ZBTB43 BAZ2B STING1 YES1 PDE4D UFL1 SLC31A1 LRPPRC P4HB GBP4 EPN2 MKLN1 HERC1 RPL19 TMX1 GNPTAB

Column: ADVS-11-2407221-s009.xlsx-iTrophoblast_subclusters-Unnamed_6
Genes (1874): RPS6 TYMP SSR4 CYLD MBD2 HOMER1 STK26 KLRB1 CHIC2 SVEP1 ITPRID2 CD36 ARG2 PHACTR4 CCL4 TES ADNP H2AX CCND3 MAPRE2 CTSD NEDD4L ISG15 PAXX COPB1 HSPB8 NOSIP PDE4D CHMP1B PLEKHA2 JUND PPP1R10 PSMD7 MT-ND4L IGF1R ESD FBXO34 SOS2 MPP7 KANK1 ZNF331 SLC39A1 TENM3 PGAP6 DOCK9 HMGCR PIP5K1A CDK12 EIF5B SNRPB XPO1 PLK2 EIF2AK1 TENT2 COL4A2 DNAJB9 NPC2 HSP90B1 LGMN FYN RORA ARIH1 KIF2A MAGT1 BTG1 ELOC USP15 DHRS3 ZNF292 GNG2 SP100 ICE1 SSH2 TGIF1 HLA-DRA MBP RNF125 TXK RHOH ABCA1 SLC13A4 FASN SYTL3 YTHDF3 CEBPB NAP1L1 PTN RAB6A PYGL PRRG4 RNPS1 MINDY2 NR4A3 BACC1 TFDP2 TPP1 STAG1 CXCL8 TNFAIP2 ESRRG STK3 SUN1 C6orf62 MARK3 MYORG CSNK1E PCBP2 SNAP23 FUCA1 HSPB1 RERE JKAMP HLA-C RPS21 LRP1 PDE7A SKAP1 SET CDK7 LGALS9 ASH1L GTF2B PSME4 SOX4 SH3KBP1 HLA-A FMNL2 CYP2J2 TULP4 MCTP1 SLC16A1 PSMA3 KDM5B ADAM10 ATP6AP1 ISYNA1 MGST3 VCP ATP11B BAIAP2 RNASET2 PPP1CC CFAP20 GFPT1 FUT8 PITHD1 PPP1R12B BCAR1 DPP4 UBE2D3 ABL2 ID1 BBX CEP170 GRAMD2B NRP2 PPHLN1 DLX5 PUM2 ANXA1 LARP1B LIMD2 NKTR ITGA6 ARHGAP21 GOPC HTRA1 NECTIN2 CTSB UQCC4 ANKRD12 ATP6AP2 CYBA LEPROT WDR33 L1TD1 HEXIM1 JARID2 TRA2B ELF2 DOCK10 IGF2BP3 SPART CKS2 PHAX SBDS IFITM3 URI1 TJP1 MAGED1 LAP3 CEBPD RALA WIPI1 UCP2 DDX6 WASL EID2 HOOK3 MPC2 MYO1C RHOBTB1 SRP54 DSG2 KATNA1 CTDSPL CNDP2 MIDN KDM6A AMOTL2 CAPN6 ID4 CELF2 HSPA1A EML4 CYTIP UBL3 AUTS2 SLC39A7 COX6A1 PCF11 SMAP1 ABHD16A MPP1 HMGCS1 PPM1G ASAH1 HIVEP2 NREP CYSTM1 GCC2 ITGB4 MTDH KIF1B TMSB10 PCYOX1 ARL5B RRAS2 MAF PTPRA EMP3 RABGGTB DDAH2 RIOK3 EFEMP1 ATIC PPA1 TMEM245 YTHDC1 ERG28 CAVIN1 CCNI RNF114 DEGS1 PHF20 PHF14 SIAH2 CD46 CORO1C ARRDC3 TCEAL9 SETX OTUD1 NRP1 RNF130 RPS17 PRR13 HILPDA FAM13A GOLGA2 SLC19A2 PRG2 IER2 LYN DOCK4 TNS3 SELENOS NPL CALR RAP2B CMTM6 PIK3IP1 DST CDS1 SEL1L3 KTN1 DAAM1 CD86 CALD1 BCL2A1 SSNA1 EXT2 LATS2 SKP1 PPP6R3 COL14A1 ATG5 MAP3K8 SPESP1 CREBBP BIRC2 RAD50 PLTP TMEM263 LSR KRT19 CNN3 SAV1 DAG1 RETREG1 EHD1 TMSB4X CDC42SE1 RAPGEF1 OGT IFRD1 RAC2 RPS2 DAB2 EPAS1 SUZ12 LYST DIAPH1 TRIM44 RDX CMC1 CCND2 ZNF451 ALDH7A1 SKI SH3GLB2 MRPL47 TOB1 SATB1 ILKAP IFI30 BCAT1 ARGLU1 REEP3 TBC1D15 MAX LUC7L ARAP2 EZR KCTD12 IL10RB PHLDA2 HUWE1 TIMP3 KLRD1 ZNF217 DNMT1 TGM2 PDIA4 RASGEF1B CLEC2D UBE2F ARL6IP1 SLC49A4 FMR1 MRPL1 LYVE1 ATP1A1 HECTD1 FBXO11 HP1BP3 ENPEP RBM25 CHID1 TBL1X NCSTN BLVRB WDR82 TMED9 FERMT3 ANO6 UBR1 GRINA RNF19A CCNY OPTN SLC35B4 MRC1 ATP6V0E1 LAMA5 SPTAN1 CLIC4 CREG1 XRCC5 ADRB1 CPEB4 ANXA2 DENND4A GRPEL1 MT-CO3 FNIP2 SYPL1 TGFBR1 LUC7L3 RGCC ATP6V0D1 VSIG4 ERGIC2 MLEC STX7 JAK1 HSPA2 FNDC3A CGGBP1 CDO1 N4BP2L2 BTG2 DNAJA1 TEAD3 UPF2 IFNGR2 MT-CO1 NCOR1 HES1 LAPTM4A RHOB TPST2 P4HB FGL2 SQLE ABLIM1 ANK3 SLC25A25 RBFOX2 CLDND1 CHORDC1 COL21A1 NRK MSX2 GSTP1 MZT2A RBBP4 MBD3 ATP6V1B2 SCLT1 RHOU PSIP1 TUBA1B ATP6V1F F13A1 PCM1 MXRA7 GOLGB1 TIPARP UBE2K HNRNPR TGFBR2 EFNA1 ATRX ADAMTSL4 CCDC47 SIAH1 EPS15 ANXA6 FCGR3A ANXA4 S100A4 SLC25A4 NUDT4 SLAIN2 SIGLEC1 ANKRD17 M6PR CMPK1 DYRK1A PPP4R3A RALY ZHX2 SETD2 TUFT1 MPHOSPH8 PDE4B USP34 CD302 SIPA1L1 CCSER2 AP1M2 IDH2 RALGAPA1 EIF4E IER5L GLIPR1 IL2RG RHOBTB3 PRKX SPARC SPI1 OSBPL8 SLC27A2 ZMIZ1 PALM2AKAP2 IP6K2 LUC7L2 APMAP MED21 FBN1 OGA CTSZ CFD CAV1 PPP2R5A CRIP1 NUP153 ADAMTS1 RAB11A ATP5F1E AMD1 MRPS6 TUBA4A MEF2A HCST CAMK1D TPP2 GALNT11 BIN2 RELB PNISR RTN4 PRRC2B DNM2 HERPUD1 ARHGAP15 NASP RAB31 CDC42SE2 BZW2 RPS6KA5 PPP2R2A KLF10 SLC20A1 PRKCSH WTAP CCNH NCOA3 SLC52A1 ENAH AKNA MICU2 SIK3 COQ10B MAP4 INSIG1 MYO9B KSR1 PTPN2 CLDN3 KLF13 TRA2A CHML KCNN4 NFAT5 EPB41L3 OVOL1 TFG SELENOI CDYL ZNF644 NUCB1 GALNT1 SRSF5 SNX9 LYRM2 PLK3 TFAP2C KRT7 CLDN7 MAT2A LNX1 BID SLC6A4 GSPT1 KLF12 SREK1IP1 AHNAK HSPA1B GNS WSB1 CDK6 MPHOSPH10 MPZL1 LGR5 NDFIP1 AOAH RC3H1 ANKHD1 NOP58 PRPF38B OSTC VPS37B STX5 KRT8 LPCAT1 PKN2 ERBB3 TOB2 RUNX1 REL BRD7 TMEM176B ADM GYPC PBX1 FAF1 MAFB CST3 BACH2 DDX24 SDCBP CRYBG1 LPIN2 WWC1 S100A9 NIPBL TTYH3 PARP8 SRSF8 FOXN3 RFK BDP1 RBM27 PDS5A PABPC1 CASP3 PITPNB PPFIBP1 CD68 KLF2 HPGD PICALM HMGB1 LIN28B ATF7IP GLG1 NFATC2 KMT2E CLIP1 SP3 CD96 ARID2 EVL PDIA6 DRAM1 G3BP1 KRT18 FTH1 STN1 CHMP4B IRF1 ZFYVE16 ETS2 DNAJA4 JUP RCN1 MT-ATP6 ATP2B4 CSF1R MAN1A1 ARID1B GAB1 TNFSF10 PPIL4 UTP6 YPEL5 HELZ AKIRIN1 MT-ND1 MAP2K1 N4BP2 PPP2R5C ERVW-1 ERGIC3 TFAP2A TEAD1 LAMP2 DUSP14 LGALS3 EXOC1 FOSB HMGN2 MACF1 FCGR2A DUSP2 MAST4 PTPN14 GZMM SIGLEC6 SKP2 CBLB EGFR PLPP5 VGLL3 SLC13A3 ACTN4 EIF2S3 SLC40A1 PMF1 HLA-DRB1 ITGB5 ZBTB10 ARFGAP3 ALAS1 SPATS2L CFLAR MAN1A2 COBLL1 CNOT6L TMEM59 GABARAPL1 FNBP4 STK17A ADGRE5 ATP1B3 ACSL3 MYADM ATM SERTAD3 GRB2 FAM133B LGR4 NAGK DSE NPEPPS ATP6V0A1 ARHGAP10 EPB41 ID3 SERPING1 HMGB2 UGP2 XAGE3 ATXN2 RAI14 JMJD1C PAWR AGO2 AGPAT4 RPL7L1 UQCRC2 RNF217 YWHAQ C1QA GAS6 TNPO1 RAB8B MRPL32 SEPTIN6 USP36 HIC2 PMP22 AOPEP NR4A1 HERC1 ATF3 KAT6B PPP1R15B NIBAN2 JUN PDXDC1 TUBB2A MORC3 BEX3 C1orf21 SPTBN1 MBNL2 RPL13 MAP3K13 RNF126 MSMO1 BANF1 MUC15 CDV3 MFSD11 MS4A4A PPP1R2 TBL1XR1 ASS1 RSF1 NAMPT OFD1 PTMA BMP7 FABP5 ITGA4 ARF6 BTG3 RAP1A PSPC1 CEBPA CSH1 CDH1 SNRPD2 BIRC6 LCK CTSS EVI5 MSR1 LYPD3 TMEM87A SYNE2 DMXL2 SSBP3 ACOX1 MFAP5 KRT23 GLRX FRYL CD24 CPSF6 RACK1 RCN2 ACSS1 PLEK AHCYL1 SFPQ PIP4K2A TCP1 LAMP1 FDFT1 ZBTB43 CEMIP2 A2M GPBP1 STAT4 AKAP13 ARL4D GRN RHOQ CCNE1 HIPK3 DEDD2 GLA PRMT2 ARL8A HMOX1 ENG RB1 SAMHD1 SMC4 ITGAV HNRNPDL DPYD FXR1 PNP NR1D2 TINAGL1 CDK2AP2 WDR48 SRGN C5AR1 PON2 INPPL1 NDFIP2 GAPDH PRP4K CTR9 IL6ST NSMCE3 PLEKHF2 IL10RA TCAF1 DDX3X ETS1 MYC PKIB RBM33 PYCARD ZBTB1 GNAI2 FOXP1 SPINT2 MGAT4A PIK3R1 RPL10A ODC1 RDH13 CDK17 IRF6 MS4A6A GNAI1 BCLAF1 CYCS GPCPD1 ARHGAP18 FCGRT CYFIP1 STK10 CCNDBP1 SLC9A1 RNF13 CAPZA1 LGALS3BP DNAJC19 STAB1 HNRNPUL1 TMEM70 PLEKHM2 TNRC6B ATF4 MAP2K3 ADD3 IL6R SMARCA2 DEK PARP1 S100A6 TSPAN13 RABGEF1 GNAS MT-ND3 STX4 TGFB1 FOS EGR1 NAA50 ZEB2 RSRP1 ECI2 EPHB4 RUNX3 LRPAP1 FKBP5 GCLM ARL6IP6 BRI3 PNN ZNF326 IRX2 SMPDL3A PEG3 ITGB1 RND3 DSP MTSS1 PTPN22 NUDC KLF5 PAPPA2 TLK1 KLF6 CHCHD3 BUB3 CRY1 MEST POLR2K CTSL DAZAP2 SON HNRNPA3 H1-2 SMCHD1 PDHA1 TRIM24 MED10 NR4A2 IARS2 MFSD1 CD74 DSTN NSD3 C1orf115 TRAPPC10 PURA SCAF11 SLC20A2 FOXO3 GORASP2 SERPINF1 DDIT3 MED13 MEF2C CD14 BCL9L SLTM RANBP2 BRAF GANAB SRSF7 NDUFB9 TOR1AIP2 PDIA5 TACC1 NOP53 FSTL3 PDIA3 CYB5R1 ALOX5AP NUCLEOLIN USP16 ITPRIPL2 NFE2L3 TRAM1 STRAP ATP10D EEF1A1 CSF2RA HDIP1 CBR1 BHLHE40 PTPRF TGOLN2 IKZF1 VCL UBR5 GRAMD2A RAP1B MYCBP2 TENT4B SLC35D2 PDZD2 GNA12 IFI16 FLT1 GPX3 CROT YWHAG ANKRD37 SEMA6A ATP1B1 BPTF HSPA4 TIPRL BGN SLC25A1 PMAIP1 CYTH3 SLC5A3 UTRN SEPTIN11 DUSP9 FAM89A ATXN7L3B PSMD1 MORC4 FHL2 EPHA2 RNH1 S100A8 PRSS8 CD9 PPM1B FAM184A TRIM33 GSDME ISM2 PPP1CB CREM AGL TMEM40 SERTAD1 HM13 PLIN3 ADAM9 SLC39A10 MT-ND5 PAN3 HLA-F DHX9 SUGT1 RICTOR LRP5 NR2F2 NCOA4 TGFBI PDCD7 ATP6V1C2 EMILIN2 NEU1 GATA2 HLA-DPA1 NR3C1 ITCH GGH PRKCH TMF1 CD81 PITPNC1 PIK3AP1 METRNL CSTB YTHDF2 PDCD4 DDX39B TRAF4 INF2 TIMP2 CSRP2 ESRP1 ILF3 SOD2 HLA-B TUBB4B IDI1 HSPH1 ITSN2 CLDN4 CHD1 OGFRL1 MMP14 ZFAND5 KLF4 PDLIM1 PDXK UBA2 RPS27L BCAS2 REEP5 SERPINE2 UFL1 TDRP CDA TNIK SERPINE1 TACSTD2 LMNA THRAP3 PISD MYLIP SLC16A10 PIM1 SERBP1 MESD TLE1 NONO MECP2 CLN3 COTL1 LMO7 PRCP SLC22A11 AFDN SRSF10 LMAN1 ARFIP2 ALG13 AHSA1 IRAK3 BLCAP DDX21 EPN2 FN1 NUP98 SMAP2 ATXN10 MPEG1 CCL5 VPS26A PTGES TXN LRRFIP1 CMSS1 ACADVL LDLR B2M RPL4 ADSS2 MFAP1 RLF CRIM1 CARHSP1 ARID3A ARIH2 LSM14A SEPTIN7 GLDC SOD1 BST2 BCL2 LRBA IQGAP2 POM121 PRDM2 SLC19A1 GLI3 PRF1 BUD23 ZFP36L2 LRATD1 SLC3A2 LRRC8A EIF3A FBLN1 HEXA EIF1B TERF2IP SH3BGRL DDOST EEA1 KDM2A FOSL2 ADAMTS6 ECHDC2 RBPJ U2SURP POLR1F DUSP5 CUL3 SLC25A36 KANK4 COPA INSL4 VAV3 CMTM8 ATP2A2 IFI6 AMOTL1 TUBB RPL10 NFE2L2 ARHGAP23 ARPP19 ZFP36 FNBP1L PHLDB2 CDC14A HIF1A UBE2D1 PLAC8 MT-ND2 PLEKHB2 GAR1 IQGAP1 MSN CCDC88A MME ISG20 CCSAP TBX3 ITIH5 GRHL1 CCT3 CAMK2G TREM1 PMVK ITGB2 TSPAN9 LARGE2 GZMA FYB1 SLC2A1 PNRC2 ATP8A1 FNBP1 TRPC4AP CNPY2 C3AR1 APLP2 BSG CLIC3 MAP1LC3B CDC50A TMEM170A DIAPH2 SAT1 PRDX6 BCAM HNRNPA1 VPS13C CD99 LAMC1 PUM1 DHX36 RPAIN UXT DOK2 BNIP3L NABP1 TSPO SRSF11 PPP2R3C MS4A7 MBNL3 SELENOP TAOK3 FSTL1 MBNL1 GINM1 TUSC3 SLC44A2 SPPL2A SF1 TIAL1 PHF3 CLEC2B RSL24D1 PGRMC2 C1QC CCL3 CD7 ACTR2 G3BP2 FBXW7 GAA ANKRD44 SINHCAF NINJ1 TPM1 CTSW H2AZ1 DNAJB4 ARL15 MT-CO2 FXYD3 LIMA1 BNIP2 CRBN HMGN3 SAMD3 H1-10 RPN2 TNFRSF1B TMED4 OXSR1 PLEKHO2 ARHGEF1 RAB9A WIPF1 SF3B1 GADD45G RPL3 MAF1 CHD2 RBM8A SPP1 SGCE ERP29 GM2A FOXO4 B4GALT1 LARP4 DPP7 CELF1 BASP1 MCL1 LPCAT3 ITPR2 SMYD2 EIF4A2 B3GNT5 RAB11FIP1 SPINT1 ITM2B PTK2 CTSC PLD3 BCL11B PAGE4 CTTN AOC1 HEXB CYRIA FBL C1GALT1 SLC35F1 PELI1 CCNL1 VGLL4 FERMT2 AFF4 USP9X TSC22D1 SMARCC1 HNRNPH3 UBXN4 EHD4 G0S2 ZSWIM6 ARL4C SLK TET2 NKG7 CCAR1 ARF4 RABEP1 TNFRSF12A BRWD1 PPP1R13L VAMP2 HSPA9 RAD21 RHOV EIF3G BAG3 SCARB2 H3-3A ELL2 MAPK1 TACC2 CCNG2 CMIP CSRP1 SMARCA5 ARL6IP5 FUS ID2 GJA5 ATP13A3 SIL1 AIF1 PARD6B DNTTIP2 SLC1A3 SYNGR2 TAGLN2 PTPRC MTARC1 ERRFI1 TSC22D3 ORMDL1 DENND4C RIPOR2 SGK1 ZNF750 HLA-E HSD17B1 IL1RN SOCS1 ANKH SWAP70 RPL9 ANXA3 ZNHIT3 LMO4 CPVL CD4 RAB30 TXNRD1 HPS5 FGFR1OP2 DLG1 LUZP1 SLC1A5 DNAJB1 CXCL16 TMBIM1 GNG12 LAPTM5 RAB11FIP4 AP1S1 ERVH48-1 ZNG1E KIAA1217 RNMT UBR2 SLC15A3 KMT2A CD44 ABCF1 PLEKHO1 RSRC2 RPL22L1 SLC38A9 NAPA DCAF6 SH2D4A THBD UNC50 MDM2 SOD3 KANSL1 CCL4L2 PRNP ELOVL5 LCP2 SF3B2 UBE2H ZNF638 GLS RAPGEF6 SMIM7 MYOF TMED5 RABAC1 NRIP1 TLE5 TMBIM6 FAM53C HMGB3 TAF15 GTF3A PCGF5 MAFF SPTSSA PIAS1 BEX2 S100A12 SRSF4 MYH10 IGF2 NEDD9 CBX4 PPP3CA NOTUM CD84 ESYT2 EAPP NT5C3A HSPD1 TENT5A WEE1 STIP1 EBI3 SLC38A2 GSE1 PIK3C2A ERLEC1 VWA1 ENC1 ETFA DLG5 UBE2S PRKCA DYNLL1 OBSL1 DESI2 SLC38A1 STS TUG1 CACYBP CTSV LBH CTNNB1 KLF3 MCOLN1 SUCO SERPINB9 STAG2 STT3B CREB3L2 PDE4DIP SLC26A2 MOB4 UBAC2 PHF20L1 PSAP NXF1 GLIPR2 NANS ELF3 KDSR HSPA8 XBP1 HACD3 PRKAR2A YBX3 ZFR UTP11 IER5 DNM1L MANF PAFAH1B1 ATF6 PERP TAF1D MT-ND4 HLA-G PLEKHA3 SEPTIN9 IRF2BP2 SPTY2D1 GADD45A DNAJC1 H2AJ USP43 GATA3 DNAJB6 CENPC EIF4G2 C2 LIMS1 EXOC4 C9orf78 IER3 CANX PAPPA SENP6 CADM1 ARID5B TMEM106B SND1 CD69 TTC3 COLEC12 GJA1 FTL GZMB YAP1 YIPF6 SNW1 CCDC12 TFCP2L1 GPR183 FAM120AOS HSP90AA1 THEMIS2 TRIP11 SMC3 CDK13 ZFC3H1 DSC2 CCDC85B MAFG FBN2 C1QB GOLGA4 CTNNA1 TINCR EPC1 CD63 CXCR4 RIMKLB S100A11 CD83 SERPINH1 SH2B3 CST7 USP47 RAB7A RBM47 MGAT1 MT2A SAMSN1 KPNA6 SRSF6 SLC5A6 FAM3B HNRNPU ADAM17 CTNND1 ACSL1 DYNC1H1 PTPN4 SYNE1 PPIC EIF3B MT-CYB RBMS1 CD247 ZNF165 PRRC2C EIF2A TYROBP ADGRG1 RASA2 WAC ABHD17A PLIN2 RASA1 FOLR2 CLINT1 CUX1 USP25 GDF15 RPL13A ATP5MG ASPH PLSCR1 NCOA1 P2RY6 COL4A1 UBA5 RNF145 TRIM29 TUT4 SNX8 IGFBP3 RASSF6 CITED2 CDC42EP4 DSC3 NUFIP2 RRBP1 RNF115 USP3 RPSA RAB20 GXYLT1 SERINC3 ASXL1 PDE3B USP53 SERINC1 SMAD7 AK3 CLTB OAT CTNNAL1 MYDGF RBBP6 HAVCR2 IDS FXYD5 MAPK6 CD48 MCFD2 CDKN2AIP JPT1 ZNG1A WHAMM AMOT SH3BP5 AEBP2 UAP1 TMEM123 EXTL2 SRRM1 PEG10 ICAM1 PTPN1 YES1 TLR2 CPNE1 UQCRH NAP1L4 CYBB GCNT2 SORL1 CHPF HSPA5 UBB GIMAP7 GLUL ZFAT TNFAIP3 LAIR1 CHSY1 F5 FAM177A1 MANBA CNOT2 TANK HIPK1 PPP2CB C12orf75 ZFAND2A ATF7IP2 CD93 INTS6 KLRK1 RGS10 CORO1A KRR1 QSOX1 STX11 PRKAR1A FOLR1 ATP6V1C1 CCDC186 PRKAG2 GNA13 APP SLC16A3 FCER1G KAT6A RDH14 CYTH1 ACBD3 DR1 UBASH3B SIRPA RABGAP1L RPL18A PAK2 FAM3C CLASP2 STK17B STMN1 KIAA0040 BAZ1A ZC3HAV1 CDKN1A SMIM13 TFRC BRD2 SELENOM ZC3H15 MAGED2 ZFHX3 ANKRD9 PCOLCE2 USP38 CHMP2B CHST11 BEX4 PPARG ST3GAL4 AKAP9 MSI2 CALU DGKD PSMD11 SNRK XRN1 SNX2 PDPK1 ARID4B ARL4A ARL1 EMP2 NFKB1 STAU1 DUSP1 CAPZA2 ADAM12 PKP2 MCTP2 ZBTB20 VEGFA GPATCH8 CCDC80 PLPP3 MARVELD3 SECISBP2L ANP32B CD163 SRI SRPK2 GCM1 MET ACIN1 TMT1A MARCHF3 LRP2 ZFX OXR1 SLCO2B1 ARHGDIB CHMP4A EIF3E SCFD1 LEPROTL1 SARAF XAGE2 GADD45B PSMA1 EXPH5 ARL8B NCBP3 S100P APBB1IP IFITM2 SMARCA1 NET1 CCN1 NR2F6 F11R CCDC32 RNASE1 UBAP2 STK4 CDKN1C EPS8L1 CNOT4 RGS1 FOXC1 GLB1 UBE2A AAK1 SEC63 LAMB1 WNK1 CLTC CD47 AIG1 RSL1D1 LY96 WLS DDB1 PPP1R16B PPP1R14B
